Gene lists read by software from the paper's tables and supplementary files (Rummagene). Names were converted to human gene symbols, whatever the organism studied; row order is not kept.

Genes (18): EMP1 MTX1 TYMS MTHFR DROSHA TBL1XR1 ABCC1 SLCO1B1 ATF5 CRHR1 ITPA DHFR ASNS XIAP ASRGL1 SERPINE1 ACP1 CEP72
Column: v1.xml-Table_1-Drugs

Paper: PMC4494870
